Gene lists read by software from the paper's tables and supplementary files (Rummagene). Names were converted to human gene symbols, whatever the organism studied; row order is not kept.

Genes (23): B3GAT1 CCR7 CD14 CD19 CD27 CD28 CD33 CD38 CD4 CD40LG CD69 CD80 CD8A DNA2 ICAM1 ICOS IL17A IL2 IL4 IL7R KLRC2 LAMP1 NCAM1
Column: 12967_2018_Article_1528.nxml--Specificity
Caption: RSV F peptide pool stimulation (overlapping 15-mers custom-produced by JPT, final concentration 5 μg/mL, [**2**)  Antibody panel for CyTOF ICS, with metal labels, clones and sourceLive/deadCD49dCD19ICOSCD69CD4CD8CD20CD57CD54CD134 (OX-40)CD107aTNFαCD45RACD3CD28CD38HLA-DRCD33CD11cCD14IFNγCD80IL-4IL-17CD127IL-2CD27CD40LCCR7PD1Granzyme BNKG2CCD25CD16PerforinCD56DNA1DNA2CD11b

Paper: PMC5987461
